Source: Rummagene, which extracts columns of genes from supplementary tables. Genes are given as human symbols even where the study used another organism, and not in the table's order.

Genes (124): ADGRG1, ANPEP, ATP1B3, B3GAT1, BTLA, C5AR1, CCR2, CCR4, CCR5, CCR6, CD101, CD14, CD163, CD19, CD1C, CD1D, CD2, CD22, CD226, CD24, CD244, CD27, CD274, CD28, CD33, CD36, CD38, CD3D, CD4, CD40, CD40LG, CD44, CD47, CD48, CD5, CD52, CD58, CD69, CD7, CD79B, CD81, CD82, CD83, CD86, CD8A, CD99, CLEC12A, CLEC4C, CR1, CR2, CTLA4, CX3CR1, CXCR3, CXCR5, DPP4, ENG, ENTPD1, FAS, FCER1A, FCER2, FCGR1A, FCGR2A, FCGR3A, GGT1, GP1BB, HLA-A, HLA-DRA, HLA-E, ICAM1, ICOS, IFNGR1, IL2RA, IL2RB, IL3RA, IL4R, IL7R, ITGA1, ITGA2, ITGA2B, ITGA4, ITGA6, ITGAE, ITGAL, ITGAM, ITGAX, ITGB1, ITGB2, ITGB7, KIR2DL1, KIR2DL3, KIR3DL1, KLRB1, KLRD1, KLRG1, KLRK1, LAG3, LAMP1, LILRB1, MCAM, MRC1, MS4A1, NCAM1, NCR1, NECTIN2, NT5E, OLR1, PDCD1, PECAM1, PTPRC, PVR, SELL, SELP, SIGLEC1, SIGLEC7, SLAMF6, SLAMF7, TFRC, THBD, TIGIT, TNFRSF13B, TNFRSF13C, TNFRSF14, TNFRSF4, TNFRSF9
Column: 41467_2023_43223_MOESM1_ESM.docx-2-Gene_Name
Caption: chronic pulmonary disease were excluded. Full inclusion and exclusion criteria are shown in Table **S1**  Supplementary Information

Genes (20): CALR, CCL13, CCL2, CD163, CTSB, CTSD, CTSL, F13A1, FOLR2, GLUL, HMOX1, HSPA5, LGMN, MARCKS, PLA2G7, PLTP, RNASE1, SPP1, STAB1, TGFBI
Column: 41467_2023_43223_MOESM1_ESM.docx-4-Cluster_0_CD163_LGMN
Caption: chronic pulmonary disease were excluded. Full inclusion and exclusion criteria are shown in Table **S1**  Supplementary Information

Genes (20): AIF1, ARHGDIB, ASGR1, CCR2, CORO1A, FCN1, FOS, LSP1, LST1, LYZ, RETN, RPL18, RPL35A, RPL41, RPS24, RPS3A, S100A4, VCAN, VSIR, ZFP36
Column: 41467_2023_43223_MOESM1_ESM.docx-4-Cluster_1_FCN1
Caption: chronic pulmonary disease were excluded. Full inclusion and exclusion criteria are shown in Table **S1**  Supplementary Information

Genes (19): ACP5, AGRP, ALDH2, APOC1, APOE, C1QA, C1QB, C1QC, CD68, CYP27A1, FBP1, GCHFR, GRN, LTA4H, MARCO, MGST3, TREM2, UBB, VSIG4
Column: 41467_2023_43223_MOESM1_ESM.docx-4-Cluster_2_Intermediate
Caption: chronic pulmonary disease were excluded. Full inclusion and exclusion criteria are shown in Table **S1**  Supplementary Information

Genes (17): ALDH2, APOC1, C1QA, C1QB, C1QC, CCL18, CES1, FABP4, FN1, IFI27, INHBA, LGALS3BP, NUPR1, PDLIM1, PHLDA3, RBP4, SERPING1
Column: 41467_2023_43223_MOESM1_ESM.docx-4-Cluster_3_Mature
Caption: chronic pulmonary disease were excluded. Full inclusion and exclusion criteria are shown in Table **S1**  Supplementary Information

Genes (20): CCL3, CCL3L3, CCL4, CCL4L2, CCL7, CD300E, CXCL8, EREG, G0S2, IL1B, NFKBIA, NLRP3, PTGS2, S100A12, S100A8, S100A9, SERPINB2, SOD2, SRGN, TIMP1
Column: 41467_2023_43223_MOESM1_ESM.docx-4-Cluster_4_Inflammatory
Caption: chronic pulmonary disease were excluded. Full inclusion and exclusion criteria are shown in Table **S1**  Supplementary Information

Genes (20): APOBEC3A, CCL8, CXCL10, EPSTI1, GBP1, HERC5, IFIT1, IFIT2, IFIT3, IFITM1, IFITM3, IRF7, ISG15, MX1, MX2, OAS1, RNF213, RSAD2, TNFSF10, TNFSF13B
Column: 41467_2023_43223_MOESM1_ESM.docx-4-Cluster_5_IFN-Related
Caption: chronic pulmonary disease were excluded. Full inclusion and exclusion criteria are shown in Table **S1**  Supplementary Information

Genes (19): A2M, CAMK1, CD9, CHI3L1, CHIT1, FABP3, FBP1, GPNMB, GSN, LIPA, LPL, MATK, MFSD12, MMP7, PLA2G7, SDC2, SPARC, SPP1, TREM2
Column: 41467_2023_43223_MOESM1_ESM.docx-4-Cluster_6_Matricellular
Caption: chronic pulmonary disease were excluded. Full inclusion and exclusion criteria are shown in Table **S1**  Supplementary Information

Genes (18): ARL4C, CCL17, CD1C, CD1E, CD74, CLEC10A, CST7, FCER1A, GPR183, HLA-DPA1, HLA-DPB1, HLA-DQA1, HLA-DQB1, IFITM1, PKIB, PPP1R14A, RGS1, S100B
Column: 41467_2023_43223_MOESM1_ESM.docx-4-Cluster_7_DCs
Caption: chronic pulmonary disease were excluded. Full inclusion and exclusion criteria are shown in Table **S1**  Supplementary Information

Genes (18): ACP5, BTG1, HCST, IL1B, MIF, MT1E, MT1F, MT1G, MT1H, MT1M, MT1X, MT2A, OLR1, RGCC, RPS26, THBS1, TPT1, ZFP36
Column: 41467_2023_43223_MOESM1_ESM.docx-4-Cluster_8_Metallothionein
Caption: chronic pulmonary disease were excluded. Full inclusion and exclusion criteria are shown in Table **S1**  Supplementary Information

Genes (19): ACP5, APOC1, APOE, ATP5F1E, ATP5MC2, ATP5MG, C1QA, C1QB, C1QC, CCL18, FABP4, FN1, G0S2, MARCO, RPL36A, S100A12, S100A8, S100A9, SLC2A3
Column: 41467_2023_43223_MOESM1_ESM.docx-7-Cluster_0
Caption: chronic pulmonary disease were excluded. Full inclusion and exclusion criteria are shown in Table **S1**  Supplementary Information

Genes (19): ACP5, APOC1, APOE, ATP5F1E, ATP5MC2, ATP5MG, CHIT1, FBP1, G0S2, GCHFR, IFI30, MRC1, NCF1, RNASE1, S100A12, S100A8, S100A9, SPP1, TREM2
Column: 41467_2023_43223_MOESM1_ESM.docx-7-Cluster_1
Caption: chronic pulmonary disease were excluded. Full inclusion and exclusion criteria are shown in Table **S1**  Supplementary Information

Genes (19): ATP5F1E, ATP5MC2, ATP5MG, C1QB, CCL18, CCL3, CCL3L3, CCL4, CCL4L2, CXCL3, FABP4, IFI27, IFI30, IL1B, NCF1, RPL36A, S100A12, S100A8, S100A9
Column: 41467_2023_43223_MOESM1_ESM.docx-7-Cluster_2
Caption: chronic pulmonary disease were excluded. Full inclusion and exclusion criteria are shown in Table **S1**  Supplementary Information

Genes (20): APOBEC3A, APOC1, APOE, C1QA, C1QB, C1QC, HLA-DPA1, HLA-DQA1, HLA-DQB1, HLA-DRB1, HLA-DRB5, IFI44, IFI6, IFIT1, IFIT2, IFITM3, ISG15, LY6E, MX1, NCF1
Column: 41467_2023_43223_MOESM1_ESM.docx-7-Cluster_3
Caption: chronic pulmonary disease were excluded. Full inclusion and exclusion criteria are shown in Table **S1**  Supplementary Information

Genes (16): APOC1, APOE, ATP5F1E, CCL18, CCL2, CDKN1C, GPX1, IFI30, IFITM1, IFITM2, IFITM3, LILRB1, LST1, MTSS1, RHOC, S100A12
Column: 41467_2023_43223_MOESM1_ESM.docx-7-Cluster_4
Caption: chronic pulmonary disease were excluded. Full inclusion and exclusion criteria are shown in Table **S1**  Supplementary Information

Genes (18): ATP5F1E, CCL17, CRIP1, CXCL8, FCN1, HLA-DPA1, HLA-DPB1, HLA-DQA1, HLA-DQB1, HLA-DRA, IFI30, IL7R, NCF1, S100A12, S100A8, S100A9, S100B, SPP1
Column: 41467_2023_43223_MOESM1_ESM.docx-7-Cluster_5
Caption: chronic pulmonary disease were excluded. Full inclusion and exclusion criteria are shown in Table **S1**  Supplementary Information

Genes (14): ATP5F1E, ATP5MC2, ATP5MG, CRIP1, CSF1R, EEF1G, EIF4A1, F13A1, FOLR2, IFI30, PLTP, RPL17, RPL36A, TMEM176B
Column: 41467_2023_43223_MOESM1_ESM.docx-7-Cluster_6
Caption: chronic pulmonary disease were excluded. Full inclusion and exclusion criteria are shown in Table **S1**  Supplementary Information

Genes (5): CD14, CD244, CD36, CD48, CR1
Column: 41467_2023_43223_MOESM1_ESM.docx-8-Cluster_4_Inflammatory
Caption: chronic pulmonary disease were excluded. Full inclusion and exclusion criteria are shown in Table **S1**  Supplementary Information

Genes (5): CD14, CD48, CD69, ITGA6, TFRC
Column: 41467_2023_43223_MOESM1_ESM.docx-8-Cluster_5_IFN-Related
Caption: chronic pulmonary disease were excluded. Full inclusion and exclusion criteria are shown in Table **S1**  Supplementary Information

Genes (10): CCR2, CD14, CD163, CD274, FUT4, MRC1, PTPRC, SIGLEC1, TFRC, TLR2
Column: 41467_2023_43223_MOESM1_ESM.docx-9-Cell_Surface_Protein
Caption: chronic pulmonary disease were excluded. Full inclusion and exclusion criteria are shown in Table **S1**  Supplementary Information

Paper: PMC10656558
